Paper: PMC10226587
Source: Rummagene, which extracts columns of genes from supplementary tables. Genes are given as human symbols even where the study used another organism, and not in the table's order.

Column: Table_3.xlsx-TableS3A-Unnamed_2
Caption: Click here for additional data file
Genes (26): ACER1, ACER2, ADA, AKR1C4, ASAH1, ASAH2, BCHE, CEL, CES1, CES2, PNP, PPARG, PTGIR, PTGIS, PTGS2, UGT1A1, UGT1A3, UGT1A4, UGT1A8, UGT1A9, UGT2A1, UGT2B10, UGT2B15, UGT2B28, UGT2B4, UGT2B7

Column: Table_3.xlsx-TableS3A-Unnamed_3
Caption: Click here for additional data file
Genes (25): ACER1, ACER2, ADA, AKR1C4, ASAH1, ASAH2, BCHE, CEL, CES1, CES2, PPARG, PTGIR, PTGIS, PTGS2, UGT1A1, UGT1A3, UGT1A4, UGT1A8, UGT1A9, UGT2A1, UGT2B10, UGT2B15, UGT2B28, UGT2B4, UGT2B7

Column: Table_3.xlsx-Table_S3C-Table_S3C_Common_gene_based_on_the_Integration_of_metabolite_alterations_with_transcriptome_data_from_TCGA; Table_3.xlsx-Table_S3C-Unnamed_1
Caption: Click here for additional data file
Genes (6): AKR1C4, BCHE, CEL, PTGIS, PTGS2, UGT2B4
